Paper: PMC9658696
Source: Rummagene, which extracts columns of genes from supplementary tables. Genes are given as human symbols even where the study used another organism, and not in the table's order.

Column: ijms-23-12837.nxml--Gene_ID
Caption: DE of signature participants at the gene level using data from the PRJNA589746 project (**Table 7**)  Differential expression of PRSS3, FTL, UBC, SQSTM1 and CFL1 genesPRSS3FTLUBCSQSTM1CFL1
Genes (5): UBC, SQSTM1, CFL1, PRSS3, FTL
